Paper: PMC9643333
Gene lists read by software from the paper's tables and supplementary files (Rummagene). Names were converted to human gene symbols, whatever the organism studied; row order is not kept.

Column: 41598_2022_23060_MOESM1_ESM.docx-8-Transcription_factors_TFs
Caption: PC323, from the corresponding BioProjects at National Center for Biotechnology Information (NCBI) (Supplementary Tables **S1**)  Supplementary Information
Genes (148): SREBF1, PLAG1, GLIS3, ZFX, GLIS2, MTNAP1, MAFG, MYOD1, SWI5, SOX3, ATF4, FOSL1, MZF1, TP53, TEAD3, MECOM, ARRB1, KLF12, MYOG, FOS, FLI1, HEY1, SPIB, SP4, CREB1, EHF, ADA2, PTK6, PRRX2, HINFP, PPARG, KLF16, NKX2-3, STAT5A, GCM2, MAFF, TFEC, KLF4, CAD, ZBTB7C, E2F8, NRF1, MYC, ETV6, ELF3, TFAP2A, BATF, SP1, ZNF740, TFEB, ARNT, ELF4, GSC, INSM1, RXRA, BHLHE41, KLF13, SPI1, RREB1, ERG, ZBTB7A, FOSL2, HES5, NHLH1, ARID3A, GLIS1, EGR1, NFATC1, RUNX1, EWSR1, GATA2, ELF5, TCF12, ZNF263, VPS4B, JUNB, NFATC2, FEV, HEY2, LGALS4, GATA1, POU5F1, NFE2, JUN, ATF7, TFAP2C, PRDM1, BHLHE40, RELA, ZIC4, STAT4, GABPA, CREB5, ESR1, BTD, TEAD1, KLF1, HES7, MAF, KLF14, HIF1A, PBX1, STAT3, E2F4, IRF1, STAT1, HOXA9, SLC13A4, BACH1, GATA4, BCL6, NFE2L2, SP3, ETV2, PAX5, CYP4V2, TFAP2B, JDP2, FOXI1, SP2, NR1H2, ZIC3, KLF5, FOXD3, TAL1, TCF3, SULT1A1, JUND, HSF1, NFATC3, ASCL2, ID1, REST, SPIC, ELF1, GATA3, ETV4, NFAT5, E2F6, MAFK, BGLAP, BATF3, MAX, FOXA2, EBF1, ZIC1, CTCF, NFYC

Column: 41598_2022_23060_MOESM1_ESM.docx-9-Transcription_factors
Caption: PC323, from the corresponding BioProjects at National Center for Biotechnology Information (NCBI) (Supplementary Tables **S1**)  Supplementary Information
Genes (18): ETV4, FOXA2, JUND, TEAD1, ZNF263, NRF1, E2F4, TFAP2A, PPARG, IRF1, EGR1, GABPA, GATA2, KLF5, E2F6, STAT5A, STAT1, ZNF740
